Paper: PMC8871580
Source: Rummagene, which extracts columns of genes from supplementary tables. Genes are given as human symbols even where the study used another organism, and not in the table's order.

Column: foods-11-00617.nxml--Group
Caption: between the DC group and the HT group was statistically significant (p < 0.05) (**Table A6**)  The effects of CY on biochemical indices in diabetic ratsTGNCDCMELTMTHT
Genes (5): DCX LTA MCAT MMP12 TG
